Source: Rummagene, which extracts columns of genes from supplementary tables. Genes are given as human symbols even where the study used another organism, and not in the table's order.

Genes (39): ABCC9 ADCY5 ADRB1 ATAD2B CDKAL1 CLDN7 CPA3 EBF1 EPAS1 ESR1 FCGR2B FES GNA12 HHIP HMGA1 HMGA2 IGF1 IGF1R IGF2BP3 INS-IGF2 ITPR2 JAG1 KREMEN1 L3MBTL3 LCORL LPAR1 MAFB MLXIPL MTNR1B NRIP1 PHF19 PLEKHA1 PTCH1 PTH1R SLC45A4 SREBF2 STRBP TBX20 ZBTB7B
Column: DataSheet1.docx-2-Supplementary_Table_2_The_characteristics_of_48_BW_associated_SNPs_2
Caption: Click here for additional data file

Paper: PMC9412024
